Gene lists read by software from the paper's tables and supplementary files (Rummagene). Names were converted to human gene symbols, whatever the organism studied; row order is not kept.

Genes (10): FUCA2 LILRB2 PSMD2 TXLNA TP53 LTF SLAMF6 IGFBP2 OSCAR HEXB
Column: 12935_2023_Article_3107.nxml--TAAbs
Caption: 0.76 (95% CI: 0.70–0.83), a sensitivity of 50.00%, and a specificity of 89.00%. Conversely, anti-PSMD**2**  The diagnostic value of ten TAAbs in the test phaseAUC (95%CI)FUCA2LTFHEXBOSCARPSMD2TXLNASLAMF6LILRB2TP53IGFBP2

Genes (13): BNIP3L RAC1 LTF LILRB2 OSCAR DBNL HEXB GLB1 TXLNA FUCA2 PSMD2 SLAMF6 TRIM21
Column: 12935_2023_3107_MOESM4_ESM.docx-0-TAAs
Caption: Supplementary Material 4: Table S1. The descriptions of the 15 candidate TAAs

Paper: PMC10655307
